Gene lists read by software from the paper's tables and supplementary files (Rummagene). Names were converted to human gene symbols, whatever the organism studied; row order is not kept.

Genes (21): AGR2, AGR3, CASQ1, CASQ2, DNAJC10, ERP27, ERP29, ERP44, P4HB, PDIA2, PDIA3, PDIA4, PDIA5, PDIA6, PDILT, TMX1, TMX2, TMX3, TMX4, TXNDC12, TXNDC5
Column: 13578_2022_Article_868.nxml--Gene_name
Caption: been identified, each having a different size, structure, tissue distribution and enzymatic activity (Table **1**)  The human PDI family membersPDIPDIA2PDIA3PDIA4PDIA5PDIA6PDILTERP27ERP29ERP44TMX1TMX2TMX3TMX4TXNDC5TXNDC12AGR2AGR3DNAJC10CASQ1CASQ2

Genes (20): AGR2, AGR3, CASQ1, CASQ2, DNAJC10, ERP27, ERP29, ERP44, PDIA2, PDIA3, PDIA4, PDIA5, PDIA6, PDILT, TMX1, TMX2, TMX3, TMX4, TXNDC12, TXNDC5
Column: 13578_2022_Article_868.nxml--Protein_name

Paper: PMC9375924
